Gene lists read by software from the paper's tables and supplementary files (Rummagene). Names were converted to human gene symbols, whatever the organism studied; row order is not kept.

Genes (9): ATM, CDH1, TP53, PTEN, BRCA2, BRCA1, PALB2, CHEK2, STK11
Column: v1.xml-Table_2-Gene

Paper: PMC8104131
